Paper: PMC10572549
Gene lists read by software from the paper's tables and supplementary files (Rummagene). Names were converted to human gene symbols, whatever the organism studied; row order is not kept.

Column: fphar-14-1275833.nxml--Primer
Caption: primers’ sequences used for expression analysis of the genes of interest are reported in **Table 1**  Primers’ sequences of the genes analyzedH19SQSTM1/p62MAP1LC3AATG16LLAMP1LAMP2TP53NOXAPUMAβ-ACTIN
Genes (7): ATG16L1 BBC3 LAMP1 LAMP2 MAP1LC3A PMAIP1 TP53
